Paper: PMC12118307
Source: Rummagene, which extracts columns of genes from supplementary tables. Genes are given as human symbols even where the study used another organism, and not in the table's order.

Column: PDI3-1-e10.nxml-TABLE_1-Gene_symbol
Genes (10): ALB, AGRN, SLC18A2, KNG1, CNR1, GRIA2, PIK3R1, DGKB, NTRK1, SCN9A

Column: PDI3-1-e10-s001.xls-Sheet1-up-regulated
Genes (141): MDGA1, TMEFF2, SCN9A, TFAP2B, APOA2, RAB3B, DGKB, PIK3R1, GPR22, SLC6A2, AKAP7, AHSG, FGB, SCN2A, RPH3A, PRND, INSRR, APOA1, ALDH3A2, LAMA4, FGA, PROX1, ARHGAP21, PLXNA4, FAT4, PLAGL1, TTR, TRIM55, LRRC2, SLCO3A1, ALB, THSD7A, ENTPD3, SLC4A8, MATN2, FNDC5, CYB5R2, PTCHD1, TF, EPHA5, GATA2, RGS5, CALB1, POF1B, AGT, CCBE1, SLC18A2, PRSS35, CPNE8, HSD17B3, WNT4, DOC2B, GABRP, SCN7A, ALCAM, SCG2, AKR1C1, APOH, RORB, EPB41L3, ST8SIA2, IGF2BP2, MEIS2, LIFR, ORM1, PLCD4, PLXNC1, ST6GALNAC5, SULT2A1, ALDOB, AMBP, CREB5, ARSF, DIRAS1, KNG1, PRUNE2, TLN2, ANKFN1, DDAH1, HOXC9, MAP7, HBG2, DDC, RFTN1, GABARAPL1, VSTM2A, DBH, EYA4, ITIH2, SAMD11, CAMK2B, APCS, SLC18A1, FRZB, TM4SF4, FGG, NXPH1, HRK, PMP22, EYA1, NCOA7, NRCAM, AMIGO2, SYN3, EXOC4, CNR1, NTRK1, DLC1, TMEM132C, AGRN, FGD6, ADAMTS10, ADCY1, APOC3, SERPINC1, PKIB, HBG1, CPNE2, IGSF10, ARG1, IGFBP1, HS6ST3, WSB1, ASPN, GRIA2, USP9Y, C1QTNF2, KCNK10, SFRP1, SERINC2, GFRA3, KCNG1, TTLL7, CACNA2D3, GC, CHD5, MYO15A, PXDN, PGM2L1, TMC2, ARHGEF10L

Column: PDI3-1-e10-s001.xls-Sheet1-down-regulated
Genes (28): PAGE5, ODC1, PRRX2, NPTX2, PTPN5, FEV, UBE2S, CDCA5, PRR7, PAGE2, MUC15, TRIM54, NMU, NCAN, PRAME, FEN1, FLNC, BIRC5, MAGEA11, HK2, BMP7, LY6E, RET, STAC2, HS3ST2, SLC1A5, MAGEA10, SLC30A3
